Paper: PMC6908436
Source: Rummagene, which extracts columns of genes from supplementary tables. Genes are given as human symbols even where the study used another organism, and not in the table's order.

Column: elife-51114-fig3-data1.xlsx-ortho_human_mbl_inter_bru3_1w-Human_Symbol
Caption: Venn diagram, comprising 118 genes, with 64 conserved in humans (Figure 3A, heatmap and **Figure 3—source data 1**)  A list of Drosophila genes and their Human orthologs deregulated in both Hand>Bru-3 and Hand>MblRNAi contexts.Orthology scores were obtained from DIOPT tool (DRSC Integrative Ortholog Prediction Tool) (Hu et al., 2011) which predicts orthologs, based on sequence homology, phylogenetic trees, and functional similarity (www.flyrnai.org/cgi-bin/DRSC_orthologs.pl)
Genes (217): ABCG1, ABCG2, ABCG4, ABCG5, ABCG8, ACADS, ACADSB, ACR, ANGPT1, ANGPT2, ANGPT4, ANGPTL1, ANGPTL2, ANGPTL3, ANGPTL4, ANGPTL5, ANGPTL6, ANGPTL7, ANPEP, AZIN1, AZIN2, AZU1, BET1, BET1L, C3, C4A, C4B, C5, CACNA2D1, CACNA2D2, CACNA2D3, CACNA2D4, CBR4, CD109, CD36, CEL, CES1, CES2, CES3, CES4A, CES5A, CLEC18B, CNOT9, CPSF3, CRISP1, CRISP2, CRISPLD1, CRISPLD2, CTRB1, CTRB2, CTRC, CTRL, CYP19A1, CYP3A4, CYP3A43, CYP3A5, CYP3A7, CYP3A7-CYP3A51P, CYP4A11, CYP4A22, CYP4B1, CYP4F11, CYP4F12, CYP4F2, CYP4F22, CYP4F3, CYP4F8, CYP4V2, CYP4X1, CYP4Z1, DAD1, EPPIN-WFDC6, ERAP1, ERAP2, FCN1, FCN2, FCN3, FGA, FGB, FGG, FGL1, FGL2, FIBCD1, FRMPD2, GALT, GEM, GGCT, GLIPR1, GLIPR1L1, GLIPR1L2, GLIPR2, GPCPD1, GRID2, GSTT1, GSTT2, GSTT2B, GUSB, HPGD, HSD17B8, HSPA1A, HSPA1B, HSPA1L, HSPA2, HSPA5, HSPA6, HSPA8, IMMP1L, INTS11, JTB, KIF12, LNPEP, LNX1, LNX2, LVRN, MFAP4, MGST1, MPDZ, MRPL12, MT-ND4L, NLGN1, NLGN2, NLGN3, NLGN4X, NLGN4Y, NPEPPS, ODC1, OPN3, OPN4, PATJ, PCK1, PCK2, PGGHG, PI15, PI16, PRSS38, PRTN3, PTGES, QPCT, QPCTL, R3HDML, REM1, REM2, RPL23, RPL29, RPL36, RPS28, RRAD, RRH, RRP1, RRP1B, SAMD5, SAMSN1, SASH1, SASH3, SCARB1, SCARB2, SERPINB12, SERPINB13, SERPINB3, SERPINB4, SERPINB6, SERPINB8, SERPINB9, SERPINF2, SERPINI2, SLC6A1, SLC6A11, SLC6A12, SLC6A13, SLC6A14, SNTA1, SNTB1, SNTB2, SPINK5, SPINK6, SPINT2, SURF6, TBXAS1, TFPI, TFPI2, TIMM17A, TIMM17B, TIMM22, TIMM50, TJP1, TNC, TNN, TNR, TOMM7, UGT1A1, UGT1A10, UGT1A3, UGT1A4, UGT1A5, UGT1A6, UGT1A7, UGT1A8, UGT1A9, UGT2A2, UGT2A3, UGT2B10, UGT2B11, UGT2B15, UGT2B17, UGT2B28, UGT2B4, UGT2B7, UGT3A1, UGT3A2, UGT8, UNC5A, UNC5B, UNC5C, UNC5CL, UNC5D, UQCR10, WFDC6
